Source: Rummagene, which extracts columns of genes from supplementary tables. Genes are given as human symbols even where the study used another organism, and not in the table's order.

Genes (52): A2M, ABCA6, ACSL5, ALAS2, BBIP1, CA2, CAMK2D, CBL, CD244, CEP41, CPEB2, CTNNAL1, DAPK3, DICER1, DNAJC9, EPSTI1, GDAP2, GID8, GOT2, GPCPD1, HBD, HLA-F, HMGN2, IFI6, IGBP1, KIAA1586, KPNA1, LIPC, LRRC28, LTF, MAP1B, MBD5, NCOA4, OPA1, PHF10, PLCH1, PLCL1, RAB31, RAD21, RGL4, RPL11, SCML1, SLC25A37, SRRM2, SSBP4, STAMBP, STMP1, TLR5, TMEM9, TSPAN5, TUBG1, VPS35L
Column: 41598_2024_80175_MOESM3_ESM.xlsx-BCvsNon-BC-Supplementary_Table_2_The_diagnostic_power_of_each_single_differentially_gene_in_breast_cancer; 41598_2024_80175_MOESM3_ESM.xlsx-BCvsNon-BC-Unnamed_1

Genes (32): A2M, ATP6V1F, C11orf21, CA2, CADM2, CD96, CHP1, DEFA3, FABP4, FCGR2A, HBD, HBQ1, HMGN2, IFITM2, MAP3K7CL, NAPG, NCOA4, P2RY10, PAIP2, PLAAT1, PYM1, RGL4, SMAD5, STMP1, TBC1D15, TGFB1I1, TMEM39B, TRAPPC1, TUBG1, UBC, ZNF385D, ZNF81
Column: 41598_2024_80175_MOESM3_ESM.xlsx-BCvsSymptomatic_control-Unnamed_0

Genes (34): A2M, ATP6V1F, C11orf21, CA2, CADM2, CD96, CHP1, DEFA3, FABP4, FCGR2A, HBD, HBQ1, HMGN2, IFITM2, MAP3K7CL, MT-CYB, MT-ND2, NAPG, NCOA4, P2RY10, PAIP2, PLAAT1, PYM1, RGL4, SMAD5, STMP1, TBC1D15, TGFB1I1, TMEM39B, TRAPPC1, TUBG1, UBC, ZNF385D, ZNF81
Column: 41598_2024_80175_MOESM3_ESM.xlsx-BCvsSymptomatic_control-Unnamed_1

Paper: PMC11680589
